Paper: PMC5358371
Gene lists read by software from the paper's tables and supplementary files (Rummagene). Names were converted to human gene symbols, whatever the organism studied; row order is not kept.

Column: pnas.1616173114.sd05.xlsx-DatasetS5-Unnamed_2
Caption: ZRSR2 mutants, we identified the current gene symbols for human U12-intron–containing genes in U12DB (**Dataset S5**)
Genes (703): DIAPH2, IFI27L1, TCEA1, STX10, RBBP9, DYNC1LI1, ATG3, GJA9, SCN4A, TBPL2, MVB12B, SMYD2, ADGRL2, PLCB4, SLC25A30, NOL8, TCP1, ABHD18, CUL2, HNRNPL, CAPN11, SLC9A9, CHL1, ZDHHC5, THOC2, ZFC3H1, CAPN1, SLC39A6, AP4S1, ZDHHC19, PLCD3, AXDND1, DCTN3, ADAM18, PLRG1, PAXIP1, PSAT1, AFF2, MYH10, C5orf34, CDK5, CCDC43, HAL, RNF220, CRTC1, CIP2A, ARMH1, DOCK1, CEP170B, TRAPPC10, SLC12A7, PEX16, SLC8B1, GBP5, KIF6, MAEA, CCNT1, GJA1, ARPC5L, CCDC134, USP14, ARMC8, GBP1, CTAG1B, MARCHF6, MAPK10, CUEDC1, CNST, RAB6B, SLC44A5, UFD1, MTBP, FERMT2, MAPK13, NUP58, GNAI3, TSPAN13, E2F2, AIRIM, CACNA2D3, BRCC3, PIM2, LRGUK, RAPGEF3, CEP164, VPS25, TRAPPC8, RALGAPA1, DRC3, CHD3, DOCK3, SRPK2, DNAH8, ZC3HC1, DONSON, NLK, NCOR1, ZPR1, MED23, PUS10, LMBR1L, TSPAN31, ATOSB, RHCG, SRI, NAPG, XRCC5, IFT122, SSR3, FKBP3, FCHO1, ELOF1, ASZ1, CCDC112, SLC44A2, PROX1, PIGB, VBP1, GPHRA, EIF3K, FAM194C, SCN10A, GTF2A1, CACNA2D4, HIP1R, DCAF1, NUP210, MAP4K3, MMP1, SERINC5, PCYT2, WAPL, LAGE3, GAK, NAA15, INTS8, DOCK5, IPO5, KRTCAP2, USP10, MATN3, DERL1, TRAPPC2L, SMS, MYO1F, MAPK9, WDR11, SRPK1, SCN2A, PRPF40B, INTS4, MIOS, SPEG, DIAPH3, PLCB2, SLC30A5, HTT, TNPO2, CPLANE2, MAGT1, ARHGAP11A, ZC3H6, DDX18, TMEM44, EML1, ATG2B, VAC14, ROBO2, TRPM7, NCBP2, RASGRP3, SCN5A, SRPK3, COX7A2, CACNA1F, SBNO2, POLE2, RALGAPA2, LY75, NAA20, USP7, TATDN1, TRIT1, NUP155, EXOSC9, BLM, VPS35, DAP3, RPL4, MCMBP, SNX5, UBL5, IPO9, FER, ACTR10, LAMC2, CEP78, UPF1, DCP2, NUTF2, CRAMP1, CAMKMT, TMEM150A, STAM, MYO7A, MAPK14, C2CD3, TBC1D32, DSP, GOLGA7, NUP210L, AHSA1, PSMA1, ABCB8, SBNO1, ARPC5, NCBP1, EML2, VASH1, LRIG2, INSIG1, ZDHHC9, HNRNPM, RAPGEF5, SELENOM, WDR91, IFT80, CDIN1, SSR2, GMFB, CAPN3, ATP6V1B2, FYN, TAF1C, AP1M2, TAF2, BRMS1L, FAM227B, ARMC9, KIFAP3, NAA16, TNPO1, KATNIP, HNRNPLL, UBAP2, FRYL, WDFY1, CLCN6, TMEM161A, TTC23, ALG8, CACNA1D, DIAPH1, TMEM33, MLST8, CYBA, MAU2, OAT, DNAAF9, SFI1, NEB, ZNF207, OCA2, UGT3A2, BRAF, OCRL, PIK3AP1, CTAG2, PDCD11, PHYH, PAIP1, CLCN7, DDX54, USP2, USP32, MAPK11, KYNU, SMPD4, AP1M1, FIRRM, LSM5, HDHD5, GFUS, CRTC3, SPTSSA, DRAM1, TBCK, PTEN, TGS1, POLA2, PSME3IP1, SNRPC, CHST5, GOSR1, POLR2E, IPO11, RMP64, UVRAG, NLRP8, CHD4, E2F5, LSM8, SETD1A, PRPF4, SCN9A, ZDHHC11, WDFY2, REV3L, GAS2L3, DRG2, PALS2, DCTN6, TMEM107, GPHRB, MLXIPL, SNX15, ORC3, PCNX1, LLGL2, NUP107, EIF3I, INO80D, PLA1A, NOL11, ACTL6B, TRAPPC9, PCSK1, MORC3, AOX1, TRAIP, EML3, GPN2, ZDHHC13, ALG6, SMAP2, NR2C2AP, RPL29, ZDHHC16, CEP44, TSPY2, CRTC2, FAN1, ATG9A, GBP4, RAB6A, ZDHHC17, DERL3, NAT10, CGRRF1, SCN11A, DLG1, CACNA1G, GCA, PPP2R3C, WDR27, FERMT1, TMEM87B, CNIH4, ATG9B, SPCS3, CATSPER2, BRF1, NUP160, NIPBL, TMEM258, TMEM87A, STX8, DMC1, KCMF1, ZDHHC8, RNF123, RPP30, XDH, GBE1, HPS1, PPP2R2B, LYST, ZDHHC14, UIMC1, TMEM41B, POLR2C, SLC25A14, EML4, KIAA1328, HARS1, NTAN1, NLRP9, TEDC2, RNF121, GBP6, DYNC1LI2, RTTN, GATD3, CACNA2D1, TOP6BL, PARP1, VPS13B, BAZ1B, RAPGEFL1, AIDA, SRP72, SCN1A, TMEM161B, SUDS3, PRP4K, ACTL6A, POLR3C, TMEM80, SMYD3, MAPK1, MATN1, STXBP5, IFT74, GTF2H3, CATSPERT, ASCC2, CHD5, CACNA1E, FIG4, TTLL9, PLCD1, PHC1, SCN7A, IP6K2, CYB5R1, PDE6D, PCTP, UBE2H, RIC1, MROH1, EXOSC1, SLC66A3, MAPK3, SLC9A6, CEP41, GARS1, ERICH6, PPAT, RNF17, SETD2, CASD1, NEDD1, VASH2, SLC35E3, SLC12A4, BABAM1, DCUN1D5, DNTTIP2, GBP3, UGT3A1, C14orf93, VPS11, ASPSCR1, USP21, WLS, ERCC5, ODR4, CACNA1H, ANKRD13C, CHD1L, FRA10AC1, MCTS2, LSG1, XPO7, PRIM1, MEX3D, DOCK4, CFAP69, BTAF1, GARNL3, CCDC28B, PFDN5, CUL5, RFX7, GLS2, TEPSIN, GPNMB, PLCB1, SPC24, SLC12A5, TRAPPC11, TAPT1, GAR1, DCAF4, MAPK8, EDC4, STX6, RAPGEF1, RABL2A, BLTP2, IK, PPP2R2D, MED14, PLCB3, CACNA1I, MYO10, DRAP1, TRAPPC2, UNC45B, CACNA2D2, C17orf75, LGR5, SLC9A8, EXOSC5, PPIL4, SETD1B, JSRP1, CCNT2, SMAP1, ABCG2, CIAO2B, CEP170, SGIP1, MTG1, IPO4, TCEA2, TAF7L, ZNF318, CAPN9, VPS29, CAPN2, PIK3C3, PRMT1, PCNX3, VEZT, SPG11, GBP2, TCTN3, PDPK1, MYO1E, XPO5, RASGRP1, PIGN, PDE4D, SCN8A, DERL2, BRMS1, MATN2, UBXN4, XRN2, EXO1, LSM12, VPS35L, SPAG9, ADAM23, PTPRO, CUL4A, AP4E1, DOCK2, OXCT1, RHBDD2, MMGT1, BZW2, MYH14, PCID2, DBF4B, NUP205, CACNA1C, ZC3H8, RCL1, RABL2B, HECTD2, TSPYL2, TM2D1, MGAT4B, INSIG2, ZCCHC8, TECTA, CHD9, ATXN10, SRP68, NF1, EXOSC2, IFT88, RASGRP2, CCDC28A, MAPK12, LLGL1, DISC1, ZDHHC1, LZTR1, AP2A2, SCN3A, C14orf39, CTNNBL1, RAF1, RPF1, ZC3H4, E2F3, SPAG16, CUL4B, WDR41, COA3, PNPLA1, AHCTF1, SLC12A9, STXBP5L, EED, STK11, MBTPS2, ADGRE1, MSH3, FAM227A, RAPGEF4, AP2A1, PPP2R2C, FCHO2, SRSF10, SSH2, TXNDC16, RECQL5, CCNK, POLR1E, USO1, ATP6V1A, SAGE1, COL4A3, POLR3H, LAMB4, MLXIP, PSMC4, RELCH, RGSL1, E2F6, SPAG17, RFC5, ERICH6B, RINT1, XPO4, NAA60, PPP5C, CACNA1B, SLF2, PTPRA, LYSMD1, DNA2, SLC6A12, KANSL2, CACNA1S, MYH11, CACNA1A, TUSC3, RABGGTA, DRAM2, SMC3, UGGT1, METTL24, RNF175, CSNK1G1, CAPNS1, SLC12A6, HADH, ALG12, MYO7B, GPAA1, RHBDD3, IP6K3, ACTMAP, LRMDA, SLC25A16, SLC9A7, POLR2K, E2F1, MORC4, TPTE2, TPO, HARS2, LMBR1, MYEF2, ESRP1, CCP110, SRSF12, DDB1, MYH9, INTS10, SPCS2, NEK5, EFL1, TMEM181, RNF38, HIP1, PLCH2, NOP2, METAP1, SSU72, FFAR4, PIGP, UBA3, SYT16, FTSJ1, HSPA4L, CUL1, CDC45, SLC66A1, INTS7, CAPN13, SPO11, MATN4, YBX2, FGA, ADAT2, RFX5, IP6K1

Column: pnas.1616173114.sd05.xlsx-DatasetS5-Unnamed_3
Caption: ZRSR2 mutants, we identified the current gene symbols for human U12-intron–containing genes in U12DB (**Dataset S5**)
Genes (589): CAPNS1, WDFY2, ARMC8, HARS1, ERCC5, DDX18, ATG9B, AOX1, PCTP, TAF2, PPP2R2A, INSIG2, XDH, CFAP44, TAF7L, CAPN2, WDR27, CCPG1, RABL2B, EIF3K, TRAPPC10, SPCS3, NLK, GTF2A1, FAN1, LZTR1, USP14, CTAG1B, MAPK14, PIGP, SCN2A, SLC12A5, GJA1, MRPS18B, SPCS2, DRG2, SCN10A, CAPN3, GNAI3, CCDC43, ASZ1, GPN1, DNAH8, RHBDD2, FCHO1, MYO7A, PEX16, PAIP1, SRPK3, MTBP, RFX5, MAPK9, ATOSB, KRTCAP2, CTAG2, ALG12, RELCH, PCSK1, VPS52, CUL2, VPS11, NCBP2, PPP2R2D, IFT88, ATG3, NUP210, TGS1, AP1M1, ASCC2, MED23, NUP160, MEX3D, LAMB4, RASGRP3, IP6K2, CACNA1S, ZNF528, LY75, STX6, CLCN6, SFI1, SRPK1, LSG1, HMBS, NUTF2, LSM5, MYO1F, EML4, HPS1, PIGN, POLR2C, IK, PTPRA, MATN2, ARMC9, ZPR1, XRCC5, SLC44A5, MYH14, GARNL3, CHD4, DDX54, TXNDC16, HIP1, KIAA1328, PPP2R2B, PDE4D, CRYZL1, MYO7B, ZDHHC13, VPS29, ADAM18, RGSL1, FYN, TMEM87A, XPO5, IFT74, SLC44A4, NUP210L, DOCK5, RNF121, ESRP1, ZNF207, NAA16, SLC25A30, MCTS1, RPL29, LRIG2, GOSR1, ZDHHC9, BAZ1B, MAPK1, ZC3H8, TSPYL2, UBAP2, ZFC3H1, MAPK3, MATN1, NIPBL, IFI27L1, USP21, PLA1A, SLC6A12, SCN4A, PRP4K, TNPO2, RAPGEF4, PFDN5, SLC9A9, THOC2, DRAM2, UFD1, POLR3C, XPO4, RAPGEFL1, ADAT2, ZDHHC5, CACNA1F, TRAPPC8, ZDHHC8, SSU72, FGA, IPO9, SGIP1, CUL4A, ASPSCR1, UBA3, HTT, UNC45B, ATXN10, DERL2, OAT, NEDD1, VBP1, CHL1, RASGRP1, TCEA1, SBNO1, SLC30A5, HDHD5, DLG1, IFT80, CACNA2D3, RFC5, SSR2, RAPGEF1, RPF1, SMYD3, MATN3, EXOSC9, CACNA1I, ALG8, NUP155, STAM, ABCB8, TBCE, GBP5, ZDHHC14, PRIM1, ATP6V1A, DOCK3, CCNT2, ZDHHC19, CCDC28B, PNPLA1, NCBP1, LGR5, CACNA1B, PARP1, KYNU, ADAM23, CACNA1E, PIGB, WAPL, SNX5, DYNC1LI1, MAPK13, GBP4, SLC25A16, COX7A2, SLC35E3, SPO11, SRI, SSR3, SSH2, ACTL6A, VPS25, ATG9A, SBNO2, SLC8B1, ACTR10, PPAT, IP6K1, ARPC5, DCTN3, PIM2, SPAG17, MAEA, UBL5, TNPO1, BRAF, SRP72, TMEM181, TRPM7, TMEM87B, SRSF10, CSNK1G1, CYBA, SLC25A14, SLC39A6, AP4E1, LLGL1, FKBP3, SNX15, MYH11, ZDHHC11, POLR2K, SMAP2, HARS2, PRMT1, ZDHHC17, GPNMB, FER, GBP3, BRCC3, CEP170B, SCN1A, NAPG, CHD1L, SPAG9, RHCG, DNA2, CACNA2D2, CACNA2D1, IPO4, DRAP1, GPAA1, RALGAPA1, LYST, RNPC3, WDR41, DNTTIP2, AFF2, LMBR1, HNRNPL, NUP58, DAP3, BZW2, CIP2A, TSPY2, AHCTF1, CACNA1H, YBX2, TTC23, MBTPS2, UGT3A2, CEP164, EXOSC1, STK11, CEP78, SYT16, CDC45, SNRPC, SERINC5, CHD3, SMS, AP4M1, DOCK1, MORC4, KIFAP3, CATSPERT, ORC3, CRTC2, TRIT1, IPO11, PPIL4, USP7, MYO10, TMEM80, GMFB, PIK3AP1, WDFY1, AP2A2, DMC1, DCP2, PAXIP1, CACNA1C, STX8, MATN4, HAL, VASH1, SCN11A, BRF1, FIG4, RAPGEF3, LYSMD1, CUL1, CAPN11, DOCK2, RBBP9, DSP, NTAN1, MYH9, OCRL, RAF1, LMBR1L, RAPGEF5, GBP2, GAR1, SLC9A7, UGT3A1, RNF123, PCNX1, EED, TMEM41B, ADGRE1, DCUN1D5, COL4A3, MYO1E, RABGGTA, ARHGAP11A, MGAT4B, TPTE, TECTA, GFUS, HNRNPLL, TMEM33, UVRAG, SLC12A4, HSBP1, POLR3H, UBXN4, RAB6A, PTEN, E2F2, TM2D1, MAU2, SLC12A6, RASGRP2, MSH3, CHST5, RTTN, KCMF1, SLC66A1, MLXIP, PLCD3, IFT122, RFX7, ZDHHC1, TCP1, BRMS1L, ZDHHC16, DCAF4, GAK, GCA, ALG3, CUL4B, E2F1, ZCCHC8, HNRNPM, ZNF318, PLCB2, METAP1, GAS2L3, CACNA1G, RNF175, MYCBP, SPC24, SLC44A2, PLCB3, POLE2, ARPC5L, SLC9A6, CUEDC1, PPP2R2C, PSMC4, REV3L, MAPK8, PRPF4, GBP1, AP1M2, EXOSC2, CLCN7, NOL11, MED14, ABCG2, PHYH, ELOF1, POLR2E, DYNC1LI2, PCYT2, DIAPH2, UBE2H, XPO7, TUSC3, MYEF2, UPF1, FFAR4, HSPA4L, CAPN13, NUP107, RPP30, EML1, E2F5, RPL4, SRPK2, BLTP2, STX10, UGGT1, MAPK10, STXBP5L, MAPK11, ATP6V1B2, TSPAN31, PLCB1, SLC66A3, LSM8, CGRRF1, RIC1, PSMA1, MORC3, SRP68, DDO, CEP41, MMGT1, DRC3, DERL1, USP10, MMP1, CCDC28A, MAP4K3, SCN3A, PDE6D, CNIH4, CHD5, PIK3C3, SCN5A, GPN2, PSAT1, CATSPER2, FTSJ1, MYH10, PHC1, TCEA2, ALG6, DIAPH1, GBE1, FERMT2, GTF2H3, TMEM44, CACNA1A, CAPN1, SAGE1, RECQL5, LAMC2, SMC3, BRMS1, SMYD2, NAA15, SCN8A, PPME1, ZC3H6, TPTE2, OXCT1, NLRP8, CCNT1, ANKRD13C, VPS13B, VPS35, DCTN6, TBPL2, SLC9A8, INSIG1, TPO, EIF3I, IPO5, DOCK4, CUL5, EML2, USP2, RABL2A, NF1, MLXIPL, CAPN9, CACNA2D4, SLC12A7, VAC14, AP4S1, PTPRO, SMAP1, RNF17, ACTL6B, CYB5R1, DDB1, BAGE4, IP6K3, POLA2, PLCD1, PDPK1, RCL1, GLS2, CEP44, ZC3HC1, TATDN1, TMEM107, EXOSC5, FCHO2, DISC1, HADH, PPP5C, AHSA1, CDK5, MAPK12, PLCB4, NOL8, USP32, PDCD11, GBP6, BLM, E2F6, OCA2, CHD9, CIAO2B, BTAF1, AP2A1, GOLGA7, DIAPH3, ADGRL2, CRAMP1, SLC12A9, NCOR1, PROX1, NUP205, E2F3, CACNA1D, CTNNBL1, SCN7A, XRN2, RAB6B, PLRG1, HECTD2, NLRP9, RNF38, ROBO2, LLGL2, EXO1, KIF6, SPAG16, TSPAN13

Column: pnas.1616173114.sd05.xlsx-DatasetS5-Unnamed_5
Caption: ZRSR2 mutants, we identified the current gene symbols for human U12-intron–containing genes in U12DB (**Dataset S5**)
Genes (746): SLC35E3, PROX1, CACNA1A, C14orf93, HSBP1L1, PPP2R2C, STK11, HARS1, ALG6, DBF4B, STRC, CAPN13, RHBDD2, DCAF1, RAB6A, PIGB, GBP4, TMEM107, ARPC5L, INSIG1, AHCTF1, SCN3A, STAM, LGR5, VASH2, MMGT1, PIK3C3, EXOSC9, RHBDD3, SPC24, TTLL9, IFT74, RTTN, IFT88, PLCH2, LSM8, AP2A1, BRAF, IFT80, POLR2K, HNRNPL, CUEDC1, POLR1E, CCNT1, INPP5B, USP2, FKBP3, BAZ1B, XDH, HAL, DRAP1, CACNA1B, HARS2, GAS2L3, SLC12A5, USP7, COX7A2, XPO5, ZC3H6, CAPNS1, PPP2R2D, DAP3, ADGRE1, SLC9A9, CTAG1B, UVRAG, EDC4, CRTC3, SERINC5, E2F2, MATN2, CSNK1G1, SELENOM, DOCK2, CFAP44, WDR27, GPAA1, CAPN2, TGS1, MCMBP, CNIH4, E2F4, GATD3, TRAPPC11, OCA2, DDX54, PDE6D, DOCK4, AOX1, CDC45, TBC1D32, SLC12A4, XPO7, PTEN, VPS25, DOCK5, PCYT2, LYSMD1, AFF2, DRG2, HSPA4L, NCBP1, CHL1, ARL16, MYO10, FYN, KIFAP3, MAP4K3, C17orf75, RAPGEF3, MYH11, TCEA3, SLC44A2, MYH10, MTG1, DIAPH2, WDR41, TBCK, SLC9A6, PLCB4, PRPF40B, NF1, HTT, FAM194C, ATG9B, ERICH6B, NUP210, FGA, SYT16, FRA10AC1, XRCC5, TMEM150C, BRF1, FER, CGRRF1, SCN5A, RINT1, SLC66A1, CUL5, SLC6A12, SETD1A, EXOSC1, GNAI3, EXOSC5, TSPAN13, CEP44, BABAM1, ASCC2, SPG11, MARCHF6, DCP2, CACNA1D, SRPK1, TUSC3, TMEM181, SSH2, TMEM258, SRPK3, MLST8, SFI1, PLCB3, CDIN1, CCP110, LAMC2, ADAM18, TMEM87B, TRAPPC8, KYNU, TATDN1, DMC1, TNPO1, ALG3, VEZT, DOCK1, NEDD1, WDR11, POLR2E, KRTCAP2, SCN9A, TPO, CACNA1E, CUL2, IP6K3, NUP107, DNAAF4, PPP5C, TMEM33, TAF2, NOP2, AP2A2, EML3, EIF3I, AP1M2, CHD9, TAF7L, NUP210L, MMP1, RECQL5, SRPK2, METTL24, MSH3, PLCD3, ROBO2, USP14, DNA2, VASH1, SCN4A, CHD4, NUP160, NOL8, GAK, AHSA1, ZC3H8, CACNA2D2, CRNKL1, PIGP, PSME3IP1, FERMT2, POLE2, ICE1, GMFB, SLF2, ZDHHC13, ABCB8, MBTPS2, PPME1, SNX5, ASZ1, BAGE5, DNTTIP2, TMEM161B, SLC44A4, SAGE1, RNF220, FTSJ1, SLC30A5, POLR3C, GFUS, TCTN3, MAPK13, PCNX2, HDHD5, TAF1C, PCID2, GJA9, MAPK1, BLM, ERICH6, IK, C2CD3, DERL3, SLC12A9, MATN3, CRAMP1, SMAP1, SBNO1, RPF1, SLC66A3, DSP, ACTR10, SPTSSA, COL4A3, PIK3AP1, PHYH, RABL2B, CACNA2D3, MEI1, LRMDA, TXNDC16, MORC3, VPS52, MAU2, DCUN1D5, UBXN4, NCBP2, NEB, NAT10, EXOSC2, CEP78, MAGT1, ERCC5, C18orf63, RMP64, SGIP1, XRN2, PLCD1, SPEG, ZNF318, YBX2, OAT, THOC2, SMYD2, SMAP2, EIF3K, REV3L, MYO1F, ELOF1, PNPLA1, ATP6V1A, NLK, HECTD2, SNX15, SLC39A6, GPN1, PDPK1, PDCD11, CTAG2, MYO7A, DOCK3, CAPN1, GPN2, GBP6, NR2C2AP, NUTF2, IP6K1, ABHD18, PPP2R2B, PIGN, RAPGEF1, POLR2C, GJA1, CCDC43, TSPY3, VPS35, SRSF10, TMEM87A, RBBP9, UIMC1, PCNX3, BRMS1L, IPO11, PDE4D, CFAP74, C14orf39, TCEA1, PRMT1, ALG8, RELCH, RNF123, NUP205, CAPN11, PTPRA, RAB41, PLCB1, PHB2, TEPSIN, RASGRP1, NLRP8, ATG9A, SPCS3, CAPN9, DERL1, RNF38, MTBP, FRYL, SPAG9, SLC12A6, DRC3, SETD2, TRAPPC2L, RAF1, NTAN1, ZPR1, PCTP, ARMH1, E2F6, GBP5, CACNA1I, FERMT1, RABGGTA, CUL4B, PRIM1, OXCT1, TSPAN31, FFAR4, AIRIM, GBP1, LAMB4, RALGAPA2, GCA, NAA20, POLR3H, ZFC3H1, RNF121, DLG1, SMYD3, MYO7B, ZDHHC8, UGT3A1, PEX16, CPLANE2, CATSPER2, GTF2A1, TPTE, SLC9A7, CEP170, PUS10, LLGL2, SSR3, PAXIP1, TRAPPC10, INTS4, FCHO1, BLTP2, TMEM80, MLXIP, TECTA, MIOS, ZNF207, VBP1, ZDHHC19, GLS2, RPL4, ARPC5, ATG3, RGSL1, CYBA, PHC1, TPTE2, HIP1, RHCG, TMEM41B, TMEM161A, PPP2R3C, VPS11, MAPK11, FAN1, SLC8B1, LSM12, NUP58, JSRP1, AP4S1, MED23, IP6K2, VPS13B, TOP6BL, HNRNPLL, CNEP1R1, ARHGAP11A, UBAP2, PRPF4, CACNA1F, DCAF4, E2F1, MVB12B, CIP2A, CACNA1G, TCEA2, SCN1A, IFI27L1, TMEM44, HMBS, NIPBL, GAR1, STX10, SCN8A, STX8, RCL1, DDX18, XPO4, KIAA1328, CFAP69, SPO11, ZNF528, CNST, EML1, MAPK8, ZDHHC17, WDFY2, TMEM150A, UGGT1, RALGAPA1, RIC1, SLC9A8, CUL4A, CIAO2B, USP10, DNAAF9, ABCG2, ORC3, FIRRM, LSG1, SMPD4, DRAM1, HNRNPM, SRI, GTF2H3, ADAM23, LYST, STXBP5L, MAEA, INTS8, RFX5, RPL29, MGAT4B, CYB5R1, SMC3, UGT3A2, COA3, PARP1, GBE1, PSAT1, SLC44A5, UFD1, WLS, EED, VPS29, ZDHHC11, TM2D1, SRSF12, CUL1, SSU72, NLRP9, DONSON, SRP68, FAM227A, CATSPERT, ZC3H4, ATG2B, NOL11, PSMC4, RFC5, KIF6, SSR2, SMS, CCDC28A, LRIG2, RFX7, RAB6B, BRMS1, CCDC134, ADAT2, CDK5, SLC12A7, CRTC1, SCN7A, RANBP17, MEX3D, ZDHHC18, WDR91, AXDND1, CHD1L, NAA15, OCRL, CASD1, NUP155, RNF175, UPF1, KCMF1, TRAPPC9, STXBP5, CEP170B, ZDHHC14, SCN2A, PCNX1, EML4, PRP4K, NEK5, HPS1, HADH, CLCN7, IPO5, DIAPH1, CACNA2D4, DRAM2, TRAIP, NAPG, RPP30, WAPL, CHD5, WDR1, DDB1, ANKRD13C, ARMC8, GPHRB, DYNC1LI1, LY75, ATP6V1B2, CLCN6, ZDHHC1, KATNIP, UNC45B, ARMC9, CAPN3, TRPM7, IPO9, SPAG16, RAPGEF4, SLC35B4, NAA16, LMBR1L, ZDHHC5, MYEF2, VPS35L, MAPK12, CAMKMT, C5orf34, ZDHHC16, TCP1, MED14, DCTN6, CACNA1S, ZCCHC8, MATN4, CHD3, ACTL6A, METAP1, E2F3, PLCH1, GPNMB, CCDC112, MAPK9, SLC25A16, UBE2H, LAGE3, TEDC2, TBCE, SNRPE, PLA1A, GBP3, RABL2A, TAPT1, LMBR1, ODR4, MAPK3, SUDS3, CFAP46, CACNA2D1, ZDHHC9, LSM5, AMY2B, SCN11A, LZTR1, UBR3, SLC25A14, PPAT, RAPGEF5, SETD1B, STX6, AIDA, FCHO2, SPAG17, CTNNBL1, GARNL3, PLCB2, DIAPH3, NCOR1, ACTMAP, INTS7, ALG12, LLGL1, ESRP1, FAM227B, TRAPPC2, CACNA1C, CCDC28B, EXO1, AP4E1, E2F5, INTS10, PPIL4, CCNT2, PLRG1, TCTN1, TSPY4, USO1, TBPL2, CRTC2, MAPK14, NAA60, PTPRO, BRCC3, MYO1E, DCTN3, ADGRL2, CEP164, WDFY1, BTAF1, GOSR1, ZC3HC1, SNRPC, BZW2, GBP2, PIM2, SRP72, PCSK1, MYSM1, RASGRP3, PSMA1, POLA2, DYNC1LI2, TTC23, SACM1L, INSIG2, RNF17, ATOSB, UBL5, CCNK, ATXN10, SBNO2, DNAH8, MRPS18B, DISC1, MATN1, RASGRP2, SPCS2, MYH14, CEP41, PAIP1, TSPY8, EML2, IPO4, KANSL2, VAC14, IFT122, SLC25A30, MAPK10, TNPO2, LRGUK, MLXIPL, AP1M1, MYH9, FIG4, INO80D, GOLGA7, HSBP1, TRIT1, USP21, ASPSCR1, TSPY1, USP32, SCN10A, TTC23L, CHST5, DERL2, UBA3, PFDN5, CACNA1H, HIP1R, RAPGEFL1, TSPYL2, MCTS1, ANGPTL5, ACTL6B, MORC4, AP4M1

Column: pnas.201616173.nxml--Human_gene_symbol
Caption: species. Maize/human homology enriches for U12 splicing defects in both rgh3 and ZRSR2 mutants (**Table S3**)  Human–maize gene pairs both containing U12-type introns that are misspliced in rgh3GPN2ALG12MAEASACM1LTAPT1TRAPPC2SLC9A8WDR91SMYD2DERL2E2F3EXO1FRA10AC1IPO4IPO9PIGBSLC35E3NAPGBRCC3EXOSC1EXOSC5FAM96BPOLE2XRCC5PQLC2BTAF1GTF2H3NCBP2SETD2SMC3SMYD3
Genes (14): ALG12, GALE, PIGB, TRAPPC2, MPDU1, MGAT1, PIGM, RFT1, DERL2, SLC35E3, UXS1, DDOST, UGP2, UMPS

Column: pnas.201616173.nxml--Human_gene
Genes (31): DERL2, POLE2, SLC35E3, GTF2H3, NCBP2, FRA10AC1, EXO1, E2F3, TAPT1, SLC9A8, IPO9, EXOSC1, SETD2, SLC66A1, XRCC5, EXOSC5, MAEA, ALG12, NAPG, SACM1L, SMYD3, IPO4, WDR91, PIGB, BTAF1, CIAO2B, TRAPPC2, SMYD2, GPN2, SMC3, BRCC3

Column: pnas.1616173114.sd04.xlsx-U12genes_Maize-HumanComparisons-Unnamed_4
Caption: of human RefSeq proteins identified 233 maize U12-type intron-containing genes with a human homolog (**Dataset S4**)
Genes (152): TERT, HERC1, RAB7A, BAZ1A, MCM9, NSF, SMYD3, E2F3, YTHDF2, LTN1, NECAP2, YARS1, NADK, ARCN1, TRDMT1, UXS1, MOCS1, BECN1, SLC9A8, UMPS, SACM1L, STAG3, NSD2, DMC1, SERINC3, NSUN5, XRCC5, MGAT1, TTC4, ALG12, SETD2, DIS3, KTI12, TPCN2, CCT2, WDR91, SMC3, SLC66A1, STAG1, SLC35E3, FKBP14, SELPLG, ORC4, CSNK2B, CIAO2B, PPA1, CCNL2, DDOST, BTAF1, LRPPRC, SLC9A7, GSN, EXO1, ATAD1, RABGGTB, SLC32A1, RPL7, UGP2, RAD9A, PRCP, NAPG, EEF1AKMT1, SMYD2, CTU1, RPRD1A, HIPK2, METTL4, NEDD1, TRAPPC2, EXOSC5, MVK, ICMT, BYSL, DERL2, GSS, USP42, CLPX, CAMKMT, ASCC1, AAAS, EMC7, TAPT1, IPO4, RPRD1B, BRCC3, LUC7L2, MPDU1, SEC24A, SEC22B, KARS1, PLAA, CLPTM1, MOCS3, RPL5, EIF2A, CDK19, RBPMS, USP36, CWF19L1, GPN3, POLR3A, PIGM, GPATCH8, KIFC3, POLE2, LGSN, AMBRA1, SLC35F1, ANK2, KATNAL2, SMC4, KATNB1, ZPR1, CYFIP2, PIGB, RAC1, GTF2H3, ECE2, KIF5B, NASP, TELO2, IPO9, FANCM, PITPNB, RFT1, MYO5A, EXOSC1, FRA10AC1, ABHD13, SYMPK, GPN2, FKBP4, WDR53, SMARCB1, RPUSD2, NCBP2, WNK3, ENO1, GALE, LONP2, MAEA, MOCOS, AVIL, CYB5R4, ACSF3, LUC7L, NSD3, MOSPD2, AP1G1, TUBGCP6, MAK, SLC35F2
